Paper: PMC13001983 (part 2 of 2)
Source: Rummagene, which extracts columns of genes from supplementary tables. Genes are given as human symbols even where the study used another organism, and not in the table's order.

Column: pgen.1012030.s056.xlsx-S40-Unnamed_5
Genes (1466): RPL23, RRN3, RBM48, ITGB3, FASN, ELF1, PNPT1, GLYAT, CCDC88A, NMU, SLC17A2, CKB, ECPAS, KAT6B, ZSWIM3, NDUFAF7, NUP155, SANBR, AK5, KLC4, VIL1, ANKZF1, H3-4, SPIDR, SETD9, ZNF638, SCARA3, KCNJ2, VPS13C, OR5D16, ACTR1B, WWP2, H1-1, SLC31A2, ZNF589, SMIM29, LSM5, EXOC6B, ABCC2, TMED7, SMG7, SLC22A3, RPS27A, PTPN14, LIMK2, IGFBP4, PPM1B, GLIS1, ISY1-RAB43, WNT3A, LOXL2, CHMP1A, OR12D3, SEMA4F, CCDC47, RPL6, ZSWIM5, COPB1, POLR3E, GLS, CTDSP1, TLCD5, DDX19B, FAM180B, TBXAS1, SLC35D4, PDCD11, LDHAL6A, DLK1, GHSR, CHD3, ZFAND2B, ZC3H10, STARD5, H2AC6, STT3A, NOCT, CATSPER1, SUPT3H, FOLH1, TPD52L3, CALHM3, ATG9A, ROGDI, CAMP, ADAMTS2, CDK5RAP2, CYB5D1, EXOSC6, ZFP91, EIF4E, CCDC142, OR2W1, SETD2, NPR2, DDIT4, POLR2A, PSMB3, SMARCA4, HMCES, HRCT1, GARIN5B, UPK3A, C20orf144, CEP63, KTN1, MYO6, CREB3, ITGB7, PSKH1, ZSCAN9, TTC31, SLC35G6, TSG101, GLDN, PLCD1, KIF1B, MROH8, RASGEF1C, ZNF169, TMT1B, AGAP2, ATXN2, BCL6B, TUBA4A, GOLGA3, HECTD4, LPAR6, KRI1, ZNF713, HSD17B6, PTGES3, TBKBP1, CABLES1, DNM3, RBL1, USP14, FEZ2, CLNS1A, SLC22A2, ANTXR1, HPDL, PTCRA, SLC1A7, CCDC169, PRSS38, RAB5B, PSMB10, DUSP29, FNDC3B, INS-IGF2, ABCE1, SPRYD3, DAAM2, RTP2, ANAPC10, RASA2, NDUFB1, ABCC10, NPHS2, CFAP73, SENP8, CWC25, ZNF318, B3GNT8, PBRM1, MRPL53, EXOSC9, BORCS5, TESK2, SERPINH1, NOSTRIN, WDR70, SPAST, FUBP3, CDCA2, GPR21, H4C6, NCF2, E2F1, RPS10, TMED1, BOC, SLC2A9, QPCT, CFL1, ZNF513, L3MBTL3, JAZF1, WWTR1, SCN4A, GUCY2D, LAP3, TAF5, COL8A1, RRP15, IL17RC, TLX2, EPS15, TSFM, STRADA, ATP6V0E1, PLCD4, SACK1C, TARBP2, SPMAP1, CDK14, DDX27, OR2J3, MAP3K3, KLHL18, G6PC2, RPL41, TENT2, DCP2, GJC2, ZNF311, CDK4, SART1, NFAT5, CRADD, EDEM2, PADI2, C2CD4A, ADGRF4, IGFBP7, SUOX, UBE4B, MYBPC3, HSDL2, CNBP, MCEE, CALHM1, YRDC, PDZD7, PTPN23, NFS1, TLDC2, H3C8, UGCG, LHX3, EIF3G, H2AC4, CISD1, RPH3A, MGAT1, TRIM27, SMPD3, TAL1, PYM1, MAP3K1, NKX2-1, CHEK1, ADGRD1, FBXW2, ROMO1, AP1M2, ATXN3, KLRG1, MEA1, B9D2, IGF2BP1, PKM, ZNF76, SLCO1C1, SMPD2, REST, TEAD1, PCGF6, H3C6, PRMT7, CBFA2T2, PMCH, SMARCD2, OR5T2, TECPR2, ZSCAN16, PTCH1, H2BC21, ALOX12, RBM39, CNTF, HFE, ALDH1L2, PLPP1, DLC1, SLC38A9, OTUD4, DRC10, CNNM3, GATAD1, TET2, LASP1, DDX28, SPINK8, REEP5, OR10W1, SMC1B, ESYT1, ZNF605, OR5B3, C20orf173, CSK, FAM111A, TACC3, BMP6, SRGAP3, SELENOP, LCAT, POGZ, H4C4, MAST2, CDKN2C, BICRA, MRPS17, GNRH1, POU2F3, CDC25A, APOLD1, CS, PPA2, GRK5, SNAP47, EPHA10, NQO1, MUS81, LRRC37A2, PRKG1, ERBB3, VPS45, PEX1, FAP, OR5B2, RIOK3, XPO1, NIPSNAP2, ANKRD52, MAP2K6, CHRNB1, PHKG1, MCIDAS, CFAP36, RAB43, PAH, CAPZA1, FTMT, CCDC9B, INS, ILF3, PCDHB11, PCDHB5, SPATA2L, DQX1, DTX4, DYSF, NRBP1, CMYA5, SPI1, EFCAB13, AP4E1, ARFGEF2, TLK2, EXOSC5, INPPL1, E2F7, CARM1, MTREX, TNFRSF6B, SAMD3, PGBD1, SFMBT1, CUTC, IGFBP6, RNF185, DEF6, SNTA1, CTDSPL, ACTL7B, H2BC9, WDR1, C2orf81, NISCH, ELP1, TET1, INPP5J, PRKD3, NRN1L, H1-3, ADAP2, ZBTB46, IL34, FGF11, UROD, TRIM49, SLC7A6OS, RB1, SF3B4, PRKG2, NEIL1, ACAD10, ASCL2, SLC41A2, CSE1L, PPM1G, ZZZ3, SOCS2, SLBP, STK25, OR8K5, OR13J1, NME6, HDLBP, RBSN, EZH2, IFIH1, NCAPG, C18orf32, OR4C15, PHC1, CDR2, PDE4D, COG6, PSMC5, COL15A1, FILIP1, TCF7L2, OR5B21, STOX1, CLOCK, ZSCAN12, NOX4, ATP5F1B, CDK2, C1orf35, AFG2A, FBP2, PLEKHA1, PPM1J, GNGT2, OR1S1, MAN2C1, VGLL3, R3HCC1, CLNK, SPINK2, ADAMTS17, SNX17, CCDC3, NHEJ1, PTPRN, GLDC, OR4B1, CCAR1, NASP, BCS1L, HTRA2, TOE1, RPS26, EIF1AD, H3C4, BNC2, ZNF518B, NUS1, H3C7, KCNQ1, KDM6B, ATF7, ABCB6, INPP5B, PDGFC, IGFBP3, CSAD, BORCS7, ETV6, MOXD1, TSPAN31, CALHM2, TPCN1, CTSA, LOX, FBLN5, SPTY2D1, KYAT3, NIPBL, EFR3B, C19orf38, RYK, BLTP3A, TBX21, LRRC37A, ACTL7A, MMACHC, A2ML1, PLA2G3, GUK1, AQP11, DUSP16, FAM53A, ARHGEF3, ESRP2, GNAS, NUDT6, PM20D2, CCNA2, GABRR1, SPRY4, SGMS1, CYS1, EFCAB3, MRC2, OR9Q2, PLAG1, TRMT61A, CEBPZOS, DOCK5, H4C2, FIBIN, TH, ALDH2, PATE2, VEPH1, WDR54, CRIP3, LIME1, TSEN15, NAB1, NAA38, FMO5, MOV10, MTIF2, GLYATL2, SCP2, HDAC9, STK16, WNT3, SMLR1, NAA25, EPHB1, SF3B2, FCSK, NUDT3, DUS2, PCGF2, SDHB, RUFY2, MIER1, SLIT3, RPEL1, FAM117B, SIN3A, N4BP2L2, PIK3IP1, SEMA7A, GNMT, SLC38A4, PCDHB7, ZNF512, CYP27A1, CHCHD7, OR8H3, TMEM102, ITGA7, FBXW11, ZFP41, ASTN1, VPS9D1, PLEKHO1, KLHDC3, N4BP2L1, TMEM190, MOS, ZNF696, CYP17A1, SIRAL1, NOA1, ZSCAN2, FNBP4, CAST, CUL1, SPATA31H1, PPP4R3B, UBE2D2, RABGAP1, COPG1, STRBP, MUTYH, CRIM1, SFRP4, ZRANB1, HINT2, WWC2, ITM2B, PDE3A, OBSCN, USP34, UBE2D1, KCNJ16, NAGK, ZNF165, FBP1, MAP2K5, KDM4C, HADH, ANKUB1, CYP2U1, FNTB, ZMIZ1, NOPCHAP1, PTPRG, TRIM38, PRRX1, LOXL3, BCKDHB, RPS10-NUDT3, RCBTB2, PATZ1, GSDMC, SLC4A5, EMC3, TUBAL3, TMIGD1, TRIM48, RMC1, AVL9, FANK1, NTAN1, OR8J3, FADS2, UBE2Z, ABITRAM, PPL, RYBP, SOHLH2, RTKN, C14orf39, AK9, C17orf67, PHF20, RASAL1, RFX4, PARPBP, INA, SPCS2, SV2A, PAPPA2, SEMA4G, RETREG2, ILRUN, GHR, NPAS3, FAHD2B, CNTROB, SMARCC2, SIRAL2, NPPC, ZNF483, SMARCC1, NCOA1, TNRC6A, AGBL2, WNT2B, SCAND1, RESP18, H1-2, USP37, CENPO, CDKN2D, TIMELESS, BNIP1, HHIP, SDR16C5, SULT6B1, SPR, AARS1, PCDHB6, SNX33, NOB1, ZFAT, SPATA33, SNUPN, AS3MT, CNNM2, NPEPPS, OR5L1, ST7L, DPEP2, PLCB2, TOP1MT, ACTL10, MANEAL, SPART, ASCC1, ARL17B, CPSF2, CPPED1, RBMXL1, DNMT3A, LYN, H3C1, TMEM245, TRAFD1, DMAC2, NDUFS3, ARFRP1, BRAP, CNOT9, USP50, RRP36, CATSPER3, H4C8, SLC25A16, AVIL, GLYATL1, PTH1R, COLGALT2, DISP1, OR5B17, SIDT1, NPC1, TRIM11, ZNFX1, GADD45G, PAIP2B, SYNE1, CPD, PTHLH, SMIM43, GIP, LBX2, AP1G1, OAS2, LOXL1, PATE1, PSMA1, MRPS25, QTRT1, MARK3, GRM4, CLPB, PEX6, NUP37, MTMR11, ESYT2, WBP1, ANKRD29, OR5W2, DNAI4, SF3B3, SRSF12, DGKA, TFAM, ZNF879, PITX1, CLHC1, M6PR, SLC8A3, SLC44A2, SOAT2, MIP, PLEKHJ1, CLDN22, PGS1, SPPL2A, SGMS2, CLDN24, ELF2, UCN3, EIF4B, CTDSP2, ITIH4, CHURC1-FNTB, GHRH, GCKR, CELF6, SPATA12, PTX3, SLC8B1, LHPP, OR5B12, MICAL1, EFEMP2, NEURL2, GLYR1, ENTPD7, SPRY2, CLK3, PBLD, CTRL, ZGPAT, DOK1, TNS2, PODN, PTPRJ, IHH, H2BC18, ANKRD23, PRIM1, COMMD2, CALCOCO2, LRMDA, H1-6, ERICH4, PTPN9, INSR, RPUSD4, ANKFN1, B4GALNT3, DNAH2, IGF1, CREBRF, APOF, ABRAXAS2, SMAGP, CST6, DNMBP, IL11, DYM, CUL7, KIF7, ISY1, NEU3, ITIH1, FGD5, MUC19, TMEM8B, ANKRD36, C15orf61, RAPSN, AP3D1, CENPS, SRFBP1, TLN1, VILL, CTSW, ZNF142, SLC6A4, CYP27B1, SFXN5, STIL, HMGN2, HNRNPH3, MRPL55, DPEP1, RNF11, ZBTB6, GLI2, SLC12A4, NLRC4, PCDHB15, ZSWIM1, PSPH, FOLR1, ERVW-1, IGF1R, PKN2, CPNE1, NKAPL, CSNK1D, TRIM51, STK36, PCGF1, SMIM23, TIPE3, TTC39A, H4C5, CUL9, PLCB1, MSMP, TRIM49B, UEVLD, FAM111B, OR5V1, LIMD2, H2AC21, GMDS, AMHR2, ADCY3, MSRB3, M1AP, PDS5B, SLC1A3, MFAP2, CHST11, OR2S2, CRLF3, H2AC20, SLC2A4RG, DIS3L2, CHRDL2, FAF1, CNPPD1, SLC16A3, EEF1AKMT2, FOXO1, ZSCAN31, NEK4, AGBL4, TMEM116, CRACDL, CSH1, PHGR1, ERGIC3, EPB41L4B, UQCC5, DNA2, UBE2C, CSGALNACT1, H3C13, MTCH2, CD2AP, TICRR, CDK6, NAALAD2, NT5C2, H1-10, RNASEK, AXDND1, BACC1, H2BC5, NUP160, RNF130, CFAP65, C1QTNF4, CGNL1, ZNF462, TMEM91, COQ10A, DNMT1, WASHC3, FADS3, H4C3, OR9Q1, SMIM22, TRIM17, DAZAP2, TMEM129, COLEC12, OR14J1, ZNF652, CCNL1, CNNM4, LIN28A, THOC1, PHOSPHO1, NOG, MOGS, SMOX, CYP26B1, STIMATE-MUSTN1, ASPRV1, CRELD1, ZKSCAN3, TIMM29, STIMATE, CDK5RAP1, PDXDC1, SLC39A5, ZNF341, CHMP7, DNM2, PTRHD1, PRKDC, SF3A2, TCP11, SYN3, ANKRD39, FHL3, SLC23A3, GNL3, ACAN, FOLR2, RRAS2, LAMC1, NFATC1, DDX42, SH2D4A, TRIM77, CPN1, CRISPLD1, LPAR1, NFATC3, FRRS1L, CNPY2, ANKS1A, SCAMP1, PAPPA, PCGF5, SCUBE3, RAD51B, ODAD2, DEMA1, TMEM165, PXMP4, IKZF4, CCNO, PAN2, LMAN2L, FOXRED1, MAP4, KBTBD4, LCORL, CCT6A, SHOX2, DCBLD1, LZTS2, PCBP1, CDK10, ANKRD9, WBP1L, COX15, PUS3, CD63, GPC5, HYLS1, PIK3R3, ATP5MC1, GRAMD2A, GPX8, OAS1, SOAT1, PDCL2, CPLANE1, SPAG8, RITA1, MEGF9, LAMA3, GALR1, AUP1, SLIT1, JMJD4, OR5T3, SRP19, ERP29, TMEM69, MMP24, INTS2, CHCHD2, ATP5MC2, ZNF438, SNAI1, H2AC7, EEF1AKMT3, OR2J2, PLTP, PCSK5, ST3GAL4, NET1, COG4, RBM12, MED28, NPFF, ZNF740, PPIL6, MED13L, ANKLE2, IMPG1, FGF2, PHOX2A, ADAMTS3, SCAP, SF3A3, SIX6, BLMH, ESR1, CFAP299, SENP6, ZBTB24, ISM1, H4C1, TLE3, LCOR, SUMF2, DOT1L, DDX54, AAMDC, FOXD2, IBA57, MIGA1, CYP1A1, SPICE1, CD164, RREB1, MAP3K12, ATAD5, NECAB3, IST1, CDC50A, KLF11, C2orf42, MRPS31, YIPF2, PARP12, PPP2R5D, LEF1, ARF1, CFAP44, BAZ2A, RTEL1, RNF169, NACA, CATSPERB, PCBD2, C1orf122, ZSCAN23, CHFR, SLC38A6, CEBPZ, MCC, PPARD, EXTL3, STAT1, H4C7, IL17RD, CD163L1, TRAPPC1, SIX4, H2BC3, GPBP1L1, BCAS3, NUPR2, OR2K2, CNPY3, ZKSCAN4, DHX29, SMARCA5, PDE10A, H3C3, CELF1, SNX32, FTSJ3, TAF11, ATP13A2, ADAMTSL3, IL23A, NPC2, IPMK, GNA12, IGF2, RC3H2, CROCC, RFT1, H1-4, GLB1L, B4GALT1, SLC17A1, GDF5, ZNF366, CALCOCO1, SAMD4A, SPEM2, DDX25, PCBP2, GBA2, SLC16A13, SLC22A7, TNNC2, EDC3, ABI3, KPNB1, TGFB2, PENK, PCDHB10, ZBTB4, ZNF821, UBN1, PGD, FAR2, GOPC, PTK7, NR2C2, SMOC1, TIRAP, TMEM238, UBL7, FAM178B, RPIA, BOLA1, CSHL1, MTF1, CYP19A1, TEFM, GDF11, ELP6, PCDHB16, EPDR1, ATP5MK, IL16, TMEM270, SLC16A11, GAL3ST3, RHOC, LHFPL2, PDE3B, CCDC12, CDC20B, CD79B, SPC25, MAX, APC, TRPM7, FAM221B, ACOT8, DCPS, HECTD3, FKBP9, STAT2, RAD18, MYO9A, SRPRA, STPG4, GRB10, MRPL2, INTS4, FOXA2, TMEM88, CTNNAL1, PPIF, SNF8, LEMD3, LPXN, CCDC152, FHOD3, ZKSCAN8, FBN1, RGP1, PRR13, FOXE3, IFT172, POU6F1, BBS7, SLC30A6, PRKAB2, ADAM12, SIX1, MYL2, TEKT5, SLC71A2, CSPG5, PRRT3, SLC35D1, QSOX2, SPATA25, CSH2, DGKE, ANAPC13, GLT8D1, RPL17-C18orf32, METTL1, SRF, LTBP1, CCDC169-SOHLH2, SNX21, ALPP, OVOL1, ATXN1L, CNBD2, TBX2, FYN, RNF25, ADGRG6, SNRPC, TDRD5, ZNF678, FAM184B, KRTCAP3, ENTPD4, EPB41L2, CTBP2, FAM53B, METAP1, NPM1, TTLL6, PTPMT1, EFEMP1, TRIP11, MIER3, ZBTB38, GTF2B, OR1S2, MPHOSPH10, DRAM1, NUTM2F, KCTD9, OR10P1, INO80B, CHD1L, ZCCHC24, DPY30, NBEAL2, PIK3R1, CEP250, RSRC1, FGF18, MKX, EHD2, MYO9B, USP8, CEP120, SBNO2, OR5L2, ADAMTS6, BCKDHA, KLHL27, AMZ1, TC2N, DPEP3, EIF2AK3, GCA, UHRF2, WNT9A, EIF2B4, RPL17, TTC7A, PCDHB13, TTBK1, PCDHB12, STAB1, TASP1, ZNF354C, MNAT1, OR10Q1, KIF9, COMMD4, SEMA4C, OR2B3, ANP32B, CCDC63, USP33, KBTBD2, MEMO1, PCDHB14, TMEM258, ST3GAL2, LTBP2, GH1, ERGIC2, LRRK2, MRPL43, SLF2, H2AC8, IMP3, CCDC163, PLIN1, DMRTA2, HMGA1, PATE3, CXXC5, DDX4, BANF1, CCDC121, CDKN1B, FARP2, NABP2, DNAJC27, RAB3IL1, TRIM49C, ARID3B, MYRF, SLC17A4, ISCA2, HMGA2, NCAPG2, RNF41, GZMA, DNTTIP1, CUX2, RPN2, ACRV1, CMPK1, COX5B, SAMHD1, MECOM, KCNAB3, MED13, PA2G4, RUNX2, FREM3, PRKCA, NUCLEOLIN, PIP4K2B, AXIN2, ITIH3, SRD5A3, STING1, METTL2A, MUSTN1, RSF1, IL31RA, FKBP15, SLC5A11, SLC25A37, SPCS1, BRIP1, ARHGAP26, ANAPC16, BCL6, OR2J1, NT5DC2, PTGR1, MYL6, NSF, GLI4, PCDHB8, PTPN11, ARL17A, H3C2, DCAF16, STAU1, CENPS-CORT, SPAG4, FADS1, TTLL4, PMEL, DHDDS, FOLR3, GZMK, DCTN1, MPHOSPH6, PSMB4, C1orf185, AKR1A1, SARNP, SLC39A13, LIN28B, ASTN2, MAPKAPK5, SDIM1, CCDC57, IQCH, SH2B3, FAM133B, RIC8B, EIF6, PACS1, PSMC3, MYL3, PLA2G15, GP9, COL11A1, RNGTT, WFDC3, SPMIP9, ABL2, BEND5, SLC7A6, OTUD7B, OAS3, PARP6, SLC25A28, POLR2B, ARHGEF12, KY, EEF2K, GH2, UQCC1, XRRA1, CCDC17, FEN1, PRDX1, SAMD8, ZBTB26, SLC17A3, TGFB1, RIBC2, DNAJB2, PNRC1

Column: pgen.1012030.s057.xlsx-S41-Unnamed_4
Genes (915): CEP152, DCAF16, ESR1, CELF1, GSDMC, OTUD4, RRAS2, SNTA1, PDE4D, SRPRA, C14orf39, NAA25, TMIGD1, ARID2, ABCE1, PHKG1, C1orf185, CHD1L, CPLANE1, DIS3L2, CSE1L, YRDC, LPXN, TM9SF4, TAF11, TUBA4A, ABCB6, FBN1, OR1S1, PLEKHO1, CCND2, C20orf173, PIP4K2B, PARP12, BAG6, DEF6, TET1, MAP2K6, RPS10-NUDT3, S100A7A, DNMT1, LIMK2, MED28, KLHDC3, UBTD1, GDF5, EIF1AD, NKX2-1, H4C5, SLC17A2, USP34, LSM5, TLCD5, RRP36, FBLN5, PITX1, CD2AP, PPIL6, ZNF462, COL11A1, STK36, N4BP2L2, BOC, POLR2A, TMEM258, ILF3, GZMA, H4C8, PSPH, TBX18, HSPA2, SLC71A2, ATXN2, LDHAL6A, FBP1, ALDH2, CYS1, CDK5RAP1, DUSP16, CCDC57, TTC39A, FRRS1L, MAP3K1, CLOCK, EIF2AK3, OR10Q1, MICAL1, PTPN14, SF3A3, PTP4A2, PDCD11, CCDC17, SPPL2A, HMGA2, CNNM2, PDPN, PLXNB1, CPSF2, ACBD4, KIF7, PAH, SPAG17, PARPBP, APC, CPN1, TMED1, TLK2, GADD45G, COA8, NPM1, ISY1, COMMD7, SLC6A4, GRB10, RITA1, IST1, MIER1, LHPP, ARID5B, SLC41A2, DCPS, FTSJ3, MIP, ADCY3, ERBB3, MSRB3, CFAP299, ZC3H10, BIN2, PCGF6, TSEN15, SANBR, PCDHB6, RBMXL1, DDX27, RAB43, FADS3, DNAAF10, CARM1, TEAD1, SYN3, IARS1, TGFB2, SNRPC, ISY1-RAB43, SUOX, MTREX, DNA2, DNAJC27, CD164, CD163, DCP2, GP9, STAU1, ZSCAN16, DYSF, GPBP1L1, RAD9A, BCL6B, SMAGP, TRIP11, HHIP, PDE10A, DDX28, PSMA1, NPEPPS, ANKZF1, FEZ2, SPAG4, GCKR, CYP1A1, CYP19A1, LOX, ZNFX1, BAG5, PRRG2, EDC3, C19orf38, STAB1, KLF11, TEKT5, FAM184B, H2AC6, MCEE, FOXO1, ATP5MC2, NIPBL, WASHC3, KDM2A, TRIM27, FOXRED1, PRRT3, SNF8, ITIH4, PSMC3, CYP26B1, NPC1, GLIS1, ZNF589, CSGALNACT1, CFAP44, SLF2, KAT6B, CRADD, DDX19B, ABCC2, PLA2G15, MFAP2, PLAG1, PIK3R3, TMEM129, H2AC7, CENPO, EFEMP1, NUDT6, RIOK3, TTBK1, SDIM1, WWOX, OR2J2, OR2J1, SLC38A9, SMC1B, NFATC2, LAMA3, ZNF652, AGBL2, CHRNB1, MLH3, RBM12, PRKD3, PTPMT1, CCDC3, HSD17B6, IHH, SERPINH1, TTC7A, H3C3, TBX2, STARD13, SAMHD1, MNAT1, TET2, NABP2, SLC22A3, INPP5B, TNS2, TC2N, TBKBP1, CDC20B, CYP27B1, RNF169, ADAMTS3, DRC10, CUL7, RFT1, TSG101, BANF1, MAST2, NQO1, GNRH1, HDLBP, LMAN2L, SFMBT1, GNAS, SGMS1, SIX6, SRP19, TNNC2, MED13, RUNX2, CNOT9, TENT5A, CCDC169-SOHLH2, ZNF483, STRADA, ATF7, FOXA2, SMIM29, CUTC, BICRA, ERGIC2, TTLL6, FNDC3B, PLCD1, NT5DC2, UQCC1, DLC1, TIRAP, SLC35D1, PDE3B, CYP4A22, KCTD13, FAM221B, TBC1D10C, MKX, CENPP, SPATA31H1, LRRK2, ADAM12, FASN, HFE, CDR2, CHCHD2, PLAGL2, TRPM7, CCDC169, ATAD5, KMT2B, SUSD1, LTBP2, CCDC47, ADAMTS17, IL17RD, INTS2, MECOM, ANAPC16, COLGALT2, RYBP, NUCLEOLIN, H4C2, KIF1B, IGF2, METTL2A, EFEMP2, SPRYD3, NUTM2F, ZNF518B, RSRC1, PKM, RAD51B, KCTD9, RNF41, NCOA1, SEMA6D, PHF20, QTRT1, GHR, TESK2, RBM39, COMMD2, TMEM219, OR5B12, LAMC1, EMC4, KIAA1958, MANEAL, DUS2, C1QTNF4, ARFGEF2, FOXD2, CDC25A, NASP, COL15A1, CCDC88A, KLC4, ZNF366, MMP24, MYH7B, CFAP73, FBP2, STRBP, SLC25A16, C6orf47, STIMATE-MUSTN1, NCAPG2, DHX29, SLC30A6, SPCS1, R3HDM1, SLC35D4, TAOK2, DDX4, SH3PXD2A, PLEKHA1, ZFP91, OR9Q1, RNF11, SPI1, CNTF, PLPP1, CALCOCO2, CD163L1, STAT2, NFS1, ANKS1A, TIMELESS, C20orf144, KBTBD2, H4C6, THOC1, SRFBP1, GLS, FMO5, PLCD4, UBE2S, HECTD3, B4GALNT3, EPHB1, DNAI4, UEVLD, ATP13A2, NRG4, CCDC63, PRDX1, SUPT3H, CHGA, NSF, ROMO1, PDXDC1, PTHLH, RNF185, RPIA, LTBP1, INO80E, IGFBP7, ITIH1, ANAPC10, ARHGAP26, BFAR, NOL8, TRAFD1, M1AP, GLYAT, AP1M2, CNPY2, MROH8, MAP3K12, MYRF, L3MBTL3, ZSCAN9, TNPO1, ATXN3, RYK, ZNF219, NHEJ1, SERHL2, LIN28B, SIRAL1, CEP120, E2F1, OR5T3, CCT6A, CSNK2B, PCNX3, KLHL18, GLDN, MTMR11, NOA1, MEA1, CCDC12, FAP, ANAPC13, ELF1, WDR1, VEPH1, MYO9A, ATP5MC1, TH, H1-10, DNAJB2, ELP6, FILIP1, GHSR, CHCHD7, GPANK1, TSPAN31, CDCA2, TACC3, DYM, CKB, KYAT3, PFKM, RIC8B, TLDC2, H4C3, E2F7, COL19A1, MMACHC, EIF4E, ZNF76, PYM1, ZC2HC1C, H1-3, RMC1, ENTPD4, PAN2, AKR1A1, RUFY2, LOXL1, PPP4R3B, EIF2B2, B3GNT8, SMARCD2, FAM111A, LCOR, BLTP3A, SBNO2, ZKSCAN8, FIBIN, GRM4, ADGRG6, ATG9A, ZRANB1, ZFAND2B, TOM1, FOLR1, NCAPG, UQCC5, BAZ2A, HSDL2, NSRP1, DPEP2, EEF1AKMT3, TRPC4AP, ZBTB26, TMEM91, SPINK8, ATXN1L, CDK2, KALRN, PIK3R1, TRPC3, PIK3C2A, FAF1, SIX4, GNA12, USP14, IL23A, ZNF165, NME6, ZBTB38, UBL7, GTF2B, ARID3B, ARHGEF12, DNM3, ECPAS, CUX2, NIPSNAP2, PSMC5, DLK1, ZNF778, TPCN1, XRRA1, PMEL, C1orf122, APOM, SLC39A13, RFX4, NOX4, DNMBP, MARK3, AVIL, LIN28A, PRIM1, H3C4, CDK6, OTUD7B, AMZ1, ZNF821, GMDS, LY6G6D, RABGAP1, RB1, ZNF696, RREB1, PTK7, FNBP4, SIPA1, ZNF512, AQP11, MTCH2, PTCH1, UBE2Z, SSBP4, PENK, CTNNAL1, BLMH, TNRC6A, JAZF1, PDE3A, AXIN2, ABHD16A, RASA2, RCBTB2, EMC3, CEP250, GOLGA3, RNF25, NDUFS3, FAM178B, GRAMD2A, RC3H2, POU6F1, NDUFAF7, DMAC2, EPB41L2, GLI2, RPS10, SAE1, CS, PDS5B, HDAC9, CYB5R3, H2AC4, H1-6, TMEM88, LOXL4, TOP1MT, OR10AD1, COG6, ASTN1, CST6, MED13L, NUP37, GLB1L, SCUBE3, QSOX2, CBFA2T2, RPUSD4, ASCC1, SENP1, SENP8, NET1, SLC22A7, CATSPER1, RAB11A, ARSG, SMPD2, DAAM2, FARP2, CRIP3, VIL1, MEGF9, CRACDL, OR12D3, CABLES1, DEMA1, ZNF638, ZFAT, WSB1, TCP11, CPNE1, ATXN7, NUCB2, PLCG1, SMG7, SLC38A4, SNAI1, TSFM, PTPN9, PPP2R5E, SMIM23, BCKDHB, CDK4, FAM117B, SLC12A6, STK16, IGFBP4, ZNF169, NECAB3, LY6G6F, WNT3, ERGIC3, TENT2, POGZ, ZNF142, GRK5, OMD, UBE2D2, IER3IP1, ESYT1, ADAMTSL3, UHRF2, BCKDHA, SPART, NT5C2, SENP6, WWP2, MCIDAS, AP4E1, ASPHD1, FUBP3, VPS13C, AMOTL2, ADGRF4, ANKRD29, SCN4A, CNBD2, SPTY2D1, MYL2, SH2B3, DAZAP2, DNM2, PAIP2B, COPG1, TTLL4, PIK3IP1, SPRY2, POFUT1, ZBTB20, RAB5B, KIF9, ESCO2, SCAP, NEK4, TESMIN, PCBP2, CALHM2, SIX1, PPIF, UBE2C, NUDT3, DDX42, ATRIP, IGF1, OR9Q2, ILRUN, WWTR1, KY, SELENOP, SOHLH2, IKZF4, CYP2R1, TPCN2, NEIL1, SIN3A, TIPE3, PADI2, RAPSN, NUP160, B4GALT1, OR1S2, SF3B2, LAP3, ACAN, PBRM1, EIF4B, LCORL, SIDT1, PPM1B, NACA, RAD18, DENND4A, SLC23A3, ACTL10, CHFR, ACYP1, USP37, SLC7A6, KCNAB3, CDK10, NFAT5, FADS2, IL16, SCAMP1, CEP63, GALR1, TMA7, SLBP, MOV10, OR5B2, OAS1, NSD1, ZNF318, HEXIM1, PCGF5, CLPB, CPPED1, ZGPAT, VILL, ZNF341, ABITRAM, WWC2, COPB1, LY6G5B, COX15, ELP1, AGBL4, EDEM2, VGLL3, MAX, LPAR6, GNL3, CRELD1, AVL9, INSR, LOXL2, CFL1, MCC, AFG2A, SLC2A13, C2CD4A, MEMO1, MTF1, ZBTB4, POLR3E, DUSP29, IGFBP3, PPP2R5D, HMCES, DPY30, EXOSC9, SCAND1, PCMTD1, NFATC3, STIMATE, MASTL, ARMS2, GNGT2, MAN2C1, FAM111B, USP50, BCS1L, GPX8, PHB1, PDCL2, ST7L, DNTTIP1, HECTD4, FADS1, NAA38, SPAG8, CYP27A1, IGF1R, ZRANB3, RBL1, R3HCC1L, AKR1C1, C17orf67, CFAP36, ZNF311, DGKE, MRPL2, PATZ1, CTBP2, BNIP1, EEF1AKMT2, PTPN23, MAP3K11, HMGXB4, NR2C2, REST, SDR16C5, CLK3, INPPL1, CCAR1, BBS7, TMEM165, TMEM245, ZNF143, PAPPA2, ANKRD13D, ZNF713, IPO7, CDK14, CLPTM1, PRRC2A, ZSWIM5, ADAMTS6, DHDDS, CD79B, REEP5, ANTXR1, CCDC91, COQ10A, EFR3B, OR5B17, SLC44A2, FAM53B, OAS3, INS-IGF2, PKN2, NTAN1, TMEM8B, OR5B3, ADAP2, ALOX12, H1-2, FGF18, NPPC, SDHB, RNF130, MGAT1, RNGTT, RNASEH2C, KCNQ1, CLDN24, SMARCA5, MRPS17, SLC25A28, KPNB1, CCNA2, PNPT1, EIF6, CDKN2C, BCL6, CCDC152, PCSK5, ENTPD7, CREBRF, NPR2, FEN1, POLR2B, TREH, GLT8D1, GCH1, EXOSC5, GRK2, ADAMTS2, CFAP65, KDM6B, SETD9, SOAT2
